Source: Rummagene, which extracts columns of genes from supplementary tables. Genes are given as human symbols even where the study used another organism, and not in the table's order.

Genes (1642): NSRP1, FAR2, SLC4A8, RPH3A, SLC6A13, POTEF, ELANE, TGFA, NINJ2, HEPACAM, SALL1, CYP4X1, TMTC2, CEACAM3, LHFPL3, IL18RAP, PRTN3, RNF8, SUGT1, ZNF660, SASS6, FBXL7, VSTM2A, GPA33, PCDHA9, KIF27, BTN3A1, KCNIP1, CYP4V2, TUBB, IARS2, MAGOH, APOBEC3A, ST6GALNAC3, RHAG, BCAS3, IGF2BP3, RASSF2, CAMK2B, LMOD1, KEAP1, HACL1, RIPK1, CES5A, STK31, NASP, RNF125, CAPRIN2, MYH15, DUSP6, CLEC4E, ID4, LRFN5, C1RL, DSG2, CRABP2, SMG5, FRRS1, ACOT8, RTN4R, SPTBN5, SNRNP48, TREX1, ODAPH, SLC12A3, GPATCH4, MYRFL, RDX, PNPLA5, GSDMA, RELB, ITFG1, LINGO4, FGF2, PAPOLB, OR51E1, TDRKH, GRM1, FREM1, PCDHGB3, SYCE2, CEPT1, MGAM, NR1H4, PHOSPHO1, CD28, ITK, KRIT1, TRMT13, EEPD1, VCAM1, S100A12, CNTNAP5, TM2D1, PFDN2, HBB, MAB21L3, FBLN7, ARF1, SULT1B1, NSMCE4A, CDH22, OTOA, PDZRN3, RIOK1, DOCK8, ANXA2R, TTLL7, AVPR1B, LVRN, FAT3, MTF2, NR4A2, POTEM, CD300C, SLC9A4, PDP2, S1PR3, MST1, NUDT3, SLC2A1, EHHADH, CDH12, ANKRD13C, TG, SACK1E, PTMA, RTF1, IL1R2, CDK2AP2, FBN3, ZNF248, ANXA3, CENPP, INVS, NRXN1, CREB5, SLC24A5, SMARCAL1, NUF2, PLEK, USP13, FLII, TAS2R30, MSH4, NSUN6, ADCY8, CASD1, EDN3, S100A4, MECR, CRTAC1, SLC22A3, JAK3, CDT1, KYNU, JUNB, AMPD1, RNF133, PPIH, CDHR2, TNFSF11, GNRH1, EPHB2, ADGRB1, STMN2, SLC38A11, BCS1L, KCNA5, IPMK, SULT1C2, PRDX6, HACE1, RNF11, PREX1, SEMA6A, FSD2, CLEC17A, PKN2, DHX35, PELI2, BSDC1, GCFC2, IL2RB, PCDH11X, CLC, NKIRAS2, MYH6, PIK3R5, PGBD2, ADRA1A, LRRN2, CXCL8, CCDC18, TOP2A, GRIN2B, CDC42EP4, ALPK2, ARSJ, CCDC74B, CAMTA1, DEFA3, LRATD1, LRRC4C, ATOH8, PENK, ZNF133, TAS2R46, MUC4, C11orf87, WLS, SLITRK6, SEZ6L, EGR3, YIPF3, KCNA6, TBC1D1, EGR1, RIPK2, CDKN1C, GH1, IL1RN, TPP2, RAB3IP, CDC37, TLE3, GRIA3, SHC4, NECAB2, RTN2, GLIPR1, ASAP3, SLITRK3, CDH2, CSF2RB, SAMD5, CLEC11A, ARHGAP9, ELAVL3, PBK, MYBBP1A, ZNF518B, TOMM40L, MAMDC2, RAB3D, SNCAIP, TMEM72, TAS2R13, CLUL1, CBX8, ZBTB8A, SERPINB10, SYN3, SQSTM1, IL7R, C6orf62, CPNE6, DZIP3, TIPE2, UIMC1, NEFM, MRPL14, CCDC80, U2AF1L4, CGAS, RTL1, CREB3L4, S1PR4, ITPRIP, ILRUN, SLC2A6, KRTCAP3, MORC1, TNFSF8, MRO, DMD, ERI2, ICOS, OTUB2, XDH, NYNRIN, CDH8, RPA4, ZNF750, MIA2, METRN, WDFY4, NKX2-8, LEF1, GUCY1A2, SH3TC1, SLC1A3, FTSJ3, HES4, ITIH3, GABRR2, ZNF804B, ZNF385B, MMP9, CNTN5, SYDE2, FHL5, SLC4A1, CSF3R, RENBP, STMN4, PEG3, RASSF8, ZNF77, BROX, EHMT2, GPR12, ZKSCAN3, TTC39B, SMIM29, HGF, LONP2, OLFM3, ZKSCAN8, SFTPA1, LCOR, ZMYM6, PAK6, SLC22A16, EDIL3, FPR2, HTR1B, C6orf163, FSIP2, ARHGEF26, IRAK2, DLG1, PSMD9, SCGB1A1, NCOR1, ADGRL2, GUCA1C, EZR, SMIM12, C4orf50, PCDH11Y, SLC25A33, TSG101, KCNJ9, NIPSNAP3A, CACNB1, SAT1, TLCD2, BCL9, ARTN, TNFRSF10A, NMNAT2, SASH1, SULT4A1, PSMB8, ZNF789, GSAP, C1orf52, SLC35F1, CC2D2A, SCNN1G, NDST3, CD2AP, IQGAP3, H4C11, WRAP73, PTH1R, MEX3A, CHRNA4, F5, TMEM140, PLIN4, RFPL2, GALNT16, ANGPT2, SUMO3, CR1, GARRE1, CASQ1, TUBA4A, MYO1H, NEDD9, CLEC5A, CEP135, PNLIPRP3, PPP1R18, PDE1A, CEL, DPYSL3, TMEM234, TUBGCP4, OTUD7A, MUTYH, CD53, OTOG, TBCC, RPL22L1, KCNQ3, POU4F3, PTPRT, OGN, ARHGAP42, USP48, GOLGA8A, MUC5AC, TAS2R50, ARG1, UQCRHL, SMCO2, CRACR2B, SLC2A14, SACK1H, MAL, MIGA1, PIK3R3, ZYG11B, DNAJC3, LIN9, CD40, HS3ST1, PLA2R1, ABCA6, NPTX1, GASK1B, BPIFA1, TFEC, STK32A, MYOM3, CXCR4, ILDR2, CZIB, NEO1, CEP83, VNN2, CD22, TUT4, GFAP, HK2, TRAT1, AHSP, PRKCZ, LURAP1, SLC17A9, COTL1, SERPINA5, DCAF16, TMEM156, LSS, ATF7IP2, AGMO, BTN3A3, TAS2R9, ZFYVE16, GPR88, RASGRP2, METTL25, RABIF, BHLHE40, HES2, GCNA, TMEM102, GALNT2, GARIN2, ZNF644, ZC3H12D, WDR38, ABCA1, SAT2, DDX39A, PROB1, NFYA, TREML2, MSS51, ERC2, POLA1, TTN, FIG4, CAMK2A, ANKRD36, MRPL2, SMCO4, PLD5, GUCY2F, RXFP1, GPRC5B, MYO1C, PALM3, NDUFB4, ST7L, GABRG1, CCR4, SNX7, EXTL2, MCF2, GP5, DKK1, SMCO1, LAGE3, TMEM151B, COL2A1, GNG11, TRIM10, SCAND3, NKX3-1, ABCB7, MOB1B, WFDC2, CLCN1, DFFB, TNFRSF11B, SPR, CYSLTR1, TMEM61, METTL8, SLC8A1, MMP16, MMP8, NMNAT1, FPR1, PARP1, CEP295NL, LTAP1, SOX15, TLR8, CASP5, GPR37L1, BRINP1, HLA-DRB5, MYO1F, SDK1, FKBPL, SLC52A3, H2BC15, RINL, FXYD4, DPP10, OR1L8, NUAK2, ZNF587B, ZNF439, CA14, CYTH1, INPP5K, GREB1, SMIM10, C6orf47, LIPG, STXBP2, RAG1, FCRL5, SMPDL3B, MOBP, MAPK4, PITPNM3, ONECUT1, DPEP2, PROKR2, HBM, PLCD4, PNRC2, EFCAB3, SPINDOC, DNAH17, GRAPL, CCL19, KL, SLC30A8, RETREG2, HMCES, TRAF6, SGCA, TLR1, ST6GALNAC1, IFNAR1, MN1, MATN2, BHLHE41, GRM7, MRPL24, UBAP2, FBXO39, HLA-G, FSTL5, HTR6, CCDC7, NTNG2, OTX1, MS4A7, ARHGEF28, TENM2, FRMPD3, AHNAK2, HBG2, ITGAX, SPDYE3, SATB2, CHMP4C, CADM2, CACNA1G, NUTM2D, ENAH, CRHR2, FCAR, GPR63, CTF1, LY86, ZYG11A, FNBP1L, CLEC4D, PRTG, INPP4B, ADRB2, TMT1B, CA8, CLEC7A, SLC26A5, SIGLEC7, TRHR, CCDC175, CBFA2T3, PARD6G, S100A8, CDK17, CHAD, ARHGEF35, C16orf54, ABL2, AP3S2, MROH8, RING1, IFI16, SLC9A3, ZNF337, PEX6, FXYD3, CILP, DLK1, CA12, C1S, HBA1, GRB7, FERMT3, NOLC1, EGR4, SLC67A1, HPGD, IGFBP5, MAP1A, TSPAN33, STOM, SELL, SLC35D2, HMOX1, COL6A6, RAB20, WFDC1, APOL5, KLHL34, SLC35B2, NOS2, GSTO2, ANKRD30BL, ZCCHC17, CRISPLD2, NGB, KRT222, SLC50A1, CD300E, TF, SSPN, FBXO17, CDH23, MS4A4E, CEP128, GLYATL1, TCP10L, CEACAM5, ITM2C, HAVCR1, PARVG, WASHC5, RPA1, SUPV3L1, RFX4, BMP2, DNAJA1, PRICKLE3, TMPRSS11A, ADRA2C, LSR, RXRB, SHISAL1, CYP2F1, LRRTM2, PHYHIP, KCNE4, CCDC3, AKR1E2, PPT2, DPH5, YY1AP1, NECAB1, TRIR, BMP8A, APC2, AVIL, CNPPD1, C11orf16, PPP1R11, MTERF2, TERT, RABGEF1, NR6A1, LTBP4, VARS1, AMACR, NEB, FRMPD4, ZBP1, RAPGEF3, LILRA1, SPP1, RDH10, RFTN1, ST8SIA1, ILDR1, ITPR2, RYR3, RLF, SHC3, STAP1, IHO1, TPK1, GAREM1, ZNF728, SLC4A4, OIT3, PLGLB2, FES, TRIM26, UBAP1L, MCRIP1, SLC49A4, GAB1, NBPF4, NPAS3, AGBL4, NUTM2A, KCNT1, E2F7, RD3, DHRS2, TM6SF1, KCNIP4, VNN1, TAF7L, CXCR5, NFAM1, JAM2, SYTL5, ANGPTL4, WSCD2, PAPPA2, RANBP3L, BFSP1, FCGR2A, NDUFB9, TRIM71, C1orf162, PCDHGB4, ZNF317, B3GNT8, CFAP77, LILRB4, HOXA5, MCM3, AOX1, CTTNBP2, PCDHGC5, ZNF160, TRIM59, FCRL6, TBXAS1, DNPH1, NR5A1, BCL11B, GTF2IRD2B, SEPSECS, LDLR, TAS2R19, ARHGAP28, NLRP2, GRIN1, ATG9B, RANBP9, DLGAP2, GEMIN8, ELAVL4, TMEM123, CHSY3, UNC5CL, RUBCNL, CXCR2, HSPA6, NPHP3, LRRC7, SEC14L6, CCDC141, KCNJ4, MT1M, STAC2, PKD2L1, MEF2D, NRDC, NPAS4, TNFRSF8, MICA, DLGAP1, TLR2, TRIT1, PDGFRA, TMEM200C, WASHC4, CXCL5, SLC39A2, DFFA, SRP68, SNTN, HS3ST5, CSRP2, XPO5, PPIE, ART5, SV2A, LONRF3, ESR2, DRD1, NELL1, IFIT1B, FCRLA, MAEL, SLC35F4, ZNF311, TDO2, NCF4, MS4A6A, MYL7, CKMT1A, WEE2, TRDN, NCF2, PON1, CDA, ZNF385C, NPIPA5, PPP1R7, ZIC3, HDAC2, SERPINA1, FOXG1, PGR, CLK4, ASXL3, HAL, MFAP5, CNPY3, KIAA1549L, HCN4, YBX2, PAFAH2, KPNA2, LYPD2, DSEL, S1PR2, HES5, SLIT3, SERPINC1, DMP1, L1CAM, GSTP1, ZHX2, AQP9, PURG, RNF183, ADPRS, HHATL, SLC16A6, ELP2, MSX1, ZNF80, KCNG1, ARL11, ATP5PO, PLBD1, TNFRSF1B, GABBR2, C1orf115, STPG4, KCNAB2, PIGM, SAMSN1, FDFT1, DCX, DPYS, PTPRN, PPP1R12A, TRPM3, SYNJ1, CELF5, DCC, EVI5, ANP32E, STC2, SLC6A20, TFPI, ABCD3, FAM20B, ADGRD1, TAF12, ITGA8, RTCA, VPS72, LPIN1, DHX33, ADARB2, RUMY4, TRAF3IP3, NRSN1, BRD2, NR2F6, MCUR1, FGF5, RMDN2, SRRM5, FOXN4, HDGF, LYZ, ASAP2, NOS1, P3H2, MEGF11, HNRNPU, MFSD6L, CTLA4, PDGFD, MRPS9, CERS1, CLEC18B, HSP90AB1, MACF1, SCAMP3, OLR1, ZNF534, AP4B1, SORCS1, CYBB, TUBB4A, EVPL, XYLT1, CYP4B1, NUCLEOLIN, ADAM20, C1orf87, CCL21, FPGT-TNNI3K, PCDHGA11, LZIC, POLE2, ANXA1, LMOD3, PCDHB11, BAZ1A, SLC25A24, RAB15, BRPF3, AMY2B, G6PD, RET, GLP1R, TSPAN32, ITGA2, APBB3, ARC, DOCK7, NXT2, DOK5, MNDA, HBA2, PJVK, PI16, PLXNC1, FAM209A, TOR4A, DDR1, P2RX6, OMG, CORO6, CD84, BEND5, GHDC, SIRPB2, DLL3, SLC13A1, BEND6, NHLRC1, PHLDB2, RPGR, ZNF385D, MAMLD1, NMBR, RTTN, HLA-F, ZNF844, RASSF6, NHLH1, DRC11, RHOB, TNFAIP6, PISD, CLEC12B, TAS1R1, CRB2, CLEC3B, GRIA4, MYOZ3, TROAP, NOTCH1, GABRA1, UBAP2L, GPR65, P2RY11, C19orf33, CATSPER1, HNMT, FZD9, MEA1, CRYBB2, GLYATL2, SOCS6, PRR4, MLN, ARHGEF5, SPMIP4, PEX3, MYOC, NFE2, A2ML1, MTOR, TAP1, LSM12, CNR2, PHTF2, NKD2, GIT1, PPM1M, TTI1, HYCC1, CALB1, NAALAD2, CLNK, CACNA2D4, SLC4A7, CSNK2B, SMNDC1, TAS2R31, TYW3, BTBD9, NLRP6, FCRL1, MAGEC2, ADGRG7, FBXW10, ABHD17C, SGSM2, SUGP1, IL17RD, MANBA, HBD, EYS, GPR62, ZZZ3, ANKHD1-EIF4EBP3, HSPA5, DPP7, ZNF551, CTXN3, USH1G, KCNA3, DARS2, SNX31, NSG2, OR13C9, GALNT8, STRA6, HK3, CYP4F3, ITGBL1, CACNA1D, SLC38A4, ABCF1, ZNF532, PPAN, TMC5, RUNDC1, RECQL, MTMR4, PRKCB, WDR83OS, GLDC, CFAP95, IL36R, BEND4, MYO1A, SERPINB4, ADAMTS15, TMEM71, AMN, RTL9, SLC38A6, PAQR6, SYT6, TREM1, GRIP2, SLC5A4, GAB3, GOLGA8O, RPS28, OSM, ST6GALNAC5, PYGL, RGN, CDHR1, GYPC, ATP13A5, NOX3, PPP3CC, SVIL, LYPD5, KIAA1210, KCNH5, ADAMTS2, NT5C, ZSWIM4, ATIC, OBSL1, TMCC3, CEACAM4, SOX1, ART4, PADI4, LRRC66, DIRAS3, CD163, CILK1, METTL25B, SF3B4, PDE10A, RGCC, FAM50B, SLFN12L, LTC4S, GFRA1, PAQR8, PCDHGA8, SACK1B, TGFBR3, PWWP3B, RAB11FIP4, MYSM1, NTN1, HMGA2, DTNA, TSTD1, SYCP2L, CLVS2, IGF2BP1, HTR5A, ADAMTS4, PSMB9, ENO3, VAMP4, MCOLN2, MS4A1, PPEF1, FOXA1, KCTD4, RNASE2, HPCAL4, ANKRD18B, NKTR, PDIA2, INTS7, ZNF334, IBSP, ABLIM1, RNF175, APOBEC3B, SGK1, ADCY7, SLC45A2, CLEC2D, POGLUT3, PTGER4, H3-3A, HFM1, AURKB, SPINT1, MED1, ADAMTS3, HAPLN1, ATP8B4, DEFB119, TMEM240, RFLNA, CISH, KDM1B, HENMT1, ABI2, NXPH3, MYO1E, KANK4, LILRA5, ARHGAP10, CNTNAP4, TMEM37, TGM4, CD300LF, COX8C, WFS1, KCNS2, PAPLN, DNAJB2, EXPH5, FFAR2, SMARCA4, HPDL, FSD1, NBPF1, CPLX2, VPS13D, CDH4, NIN, CMTM5, LPA, ABCB5, SLC9A9, HDC, ZNF17, RDH5, CHN2, TNNT2, GOLGA6C, DRC4, PLP1, CREG2, KCNJ10, PLEK2, FAM171A1, PKHD1, DES, CRHBP, ESPN, ABLIM3, PDE4A, FCGR3A, RGS18, LRRC55, ARL6IP4, CIDEB, SOSTDC1, PRSS35, LRRTM1, REC8, RND3, CDHR5, ECE1, CRYBG2, ARHGAP29, NTS, CDHR4, MARK3, MUC1, ITGB3BP, AHSG, ANGPTL1, HSDL2, ALOX15, ZMAT1, CAMK4, GRHL1, HJURP, ERBB4, TNFSF13B, GAD2, ZNF586, CDO1, HLA-E, CACNA1A, OCM, GDPGP1, SYNDIG1, BHMT2, CR1L, S100A1, BRICD5, RNF5, EBLN2, NT5E, F13A1, MAN2B1, HCRTR1, PLCH1, CXorf58, RPP25, NEFH, SCN1A, SPG21, ASPM, CCNL2, SHOX2, NR4A3, PCDHGA10, PDCL3, CHRNA3, CIMIP1, MIER1, FCGR2B, FARSB, NELFE, HLA-A, SPRY3, ADGRV1, SYCE1, C22orf42, DHX16, BCL2A1, FGFBP2, C1QTNF3, AKAP1, PRSS16, AGTR1, CHI3L2, SOHLH1, HTR1E, ALX1, DAXX, BEND2, TNPO3, RSRP1, PARVB, LXN, BTN3A2, EML5, PITPNM1, ADAM12, ADGRE1, ITGAM, ECSIT, IFI44L, MGA, BIN2, PCDH10, BEST3, JAG1, RNF187, OLFM2, OTC, KIRREL2, FMO3, PRR3, ASCL1, CCR8, HEMGN, CCDC124, LSMEM2, F2RL2, ANKRD44, CPSF4L, CCT4, PTPN5, MS4A4A, LGI4, OSBPL9, HACD1, KTN1, FYB1, JPH4, TP53AIP1, MPHOSPH8, TMSB4X, ZBTB9, SPIC, NKAPL, ATP1B3, SLC30A7, SLC36A2, C1orf116, TGFB3, HSPD1, MUSK, CD8B, RSPO3, PRLHR, NCALD, TRPC5, TFDP2, SELPLG, FCRL2, TIA1, TRDMT1, NEXN, PIMREG, ANKRD40, SFXN5, SHISA9, FIBIN, LRIG3, NPHS1, SH3BP1, GPR161, DEGS1, PTGES3L, CCR7, SLC34A2, WNT5B, SLC49A3, VGF, MYORG, TTC23L, WDR46, ATP6V1G2, NBPF3, MSLN, AKR1B10, FGF13, ADCYAP1R1, CUBN, TAC1, DYNC2I2, FABP3, CC2D1B, JAKMIP1, GDPD5, JPH1, TNFSF15, IL2RA, GPX7, S100B, ADH1B, CEP15, SORCS3, CBX4, ECHDC3, TPR, NFKBIZ, TMEM244, ELMO3, TP53, TAL1, HAP1, VSIG2, VEPH1, PABPC1L2A, SIRPA, VASH1, FABP6, CHPF, CBARP, CLEC12A, ARHGAP15, CCDC68, GSTA1, CSH1, SP6, KPNA4, PRDM8, FRMD6, SFTPA2, CST1, GNG3, SP140, FAM234B, TESMIN, IL1RAP, DOCK2, OCIAD2, ATG4D, C2CD4D, S100A9, LRIG2, SPTA1, NECAP2, HEY1, FGF7, SCN5A, ZKSCAN7, KDM6A, LRRC40, CENPF, SPMIP6, GULP1, PCDHGA3, FARSA, CD5L, PLD6, FFAR4, SLCO1A2, HOXA3, GRIK4, ISM1, HSD17B8, RPL39L, HILPDA, KIFC1, PAH, IL6, CHRDL1, SNTG2, COL13A1, APBB1IP, CPNE5, SLC11A1, HSPE1, CASP1, BIK, NAIP, PTPRC, ASPDH, SLC28A3, CD226, BUB1, SSR1, ABCC9, KLHL30, FCGR1A, B4GALNT1, GJD2, TSHZ2, CDC42, UGT3A1, INSYN2A, SERPINB1, SLC25A44, UTS2, GJB6, COCH, PDGFC, SLC6A12, UBQLN4, PON3, FCGR3B, CORT, C12orf42, VAT1L, ENPP6, OXTR, AQP4, L3MBTL4, ISG20L2, AJAP1, PROSER1, PCDHA5, MXRA8, FHOD3, MESP1, A2M, SVBP, QSOX1, MAP3K15, CDCA2, THBS2, CLEC1B, RASGRF2, AGBL5, BYSL, C9, STX1B, BRIP1, SRGAP1, TMC2, NOL7, HOPX, SLC25A43, DDC, CPA6, USP15, MIA3, PAPPA, EID3, LAMTOR2, SPOCK3, CCDC33, TSSK6, ARAP2, UBE2T, MYOZ2, FITM1, RRP1, CELF2, HYI, FOXM1, ZFP3, SAAL1, MERTK, KIR2DL4, BPIFB1, SHPK, ALX3, BAG6, RWDD3, E2F8, RASEF, WNT10B, ABR, MRPS18B, TDP2, MYH7, IRAG1, LRRN4CL, CNTNAP2, NCF1, TRHDE, VSIG10L, SH3GL3, MEFV, IL1RAPL1, BLK, TMEM132E, GORASP2, PKN1, GAGE10, LIPC, MAP3K7, ACADL, HESX1, SLC12A8, RAB11FIP5, ALAS2, FOXC1, OR2A4, LGI1, GNL1
Column: 13046_2022_2245_MOESM1_ESM.xlsx-Table_S6-Table_S6_Differentially_expressed_gene_in_SF3B1_mutant_human_prolactinoma
Caption: The CRISPR/Cas9 gene editing system was used to generate the Sf3b**1**  Additional file 1: Table S1. Primers used for qRT-PCR in this study. Table S2. The clinical data of 15 prolactinoma patients. Table S3. siRNA used in this study. Table S4. Antibodies used in this study. Table S5. Differentially expressed gene in Sf3b1 mutant GH3 cells. Table S6. Differentially expressed gene in SF3B1 mutant human prolactinoma. Table S7. Significant alternative splicing events in Sf3b1 mutant GH3 cells. Table S8. Gene Ontology (GO) function of AS genes in Sf3b1 mutant GH3 cells. Table S9. Significant alternative splicing events in SF3B1 mutant human prolactinoma. Table S10. Gene Ontology (GO) function of AS genes in SF3B1 mutant human prolactinoma. Table S11. Gene Ontology (GO) function of differentially expressed genes in Sf3b1 mutant GH3 cells. Table S12. KEGG pathway analysis of differentially expressed genes in Sf3b1 mutant GH3 cells. Table S13. KEGG pathway analysis of differentially expressed genes in SF3B1 mutant human prolactinoma

Genes (1570): POC1B, BCL7B, RAB11A, TMEM177, PIGU, LRTOMT, THOC5, GOLGA1, TRAF5, ELP5, TYROBP, FYCO1, U2SURP, GMPR2, MKS1, COX6B1, ARHGDIA, PCMTD2, ZNF75D, MKNK1, UNKL, SELENON, ZP1, ENY2, XXYLT1, LEF1, ANKLE2, PPP3R1, ETFB, ICA1L, TXNDC17, NPHP4, RPAIN, VAPB, PPP1R26, MTRES1, PPIL2, C3orf52, TBC1D25, NCOA7, OCEL1, TRMT2B, SREK1, GUCD1, NBPF11, DERA, MYO9B, EBP, APTX, NELL2, TMUB2, GPATCH8, CCNY, PRSS16, CCT4, SIK3, PROSER3, PHF6, RNF41, NDUFV3, RESF1, NSD2, CYRIB, SUPT7L, TRIM16, YIPF4, SS18L1, KDELR2, ZDHHC17, PSAP, RSPH1, MLXIP, RADX, HLTF, ANXA6, FHIP1B, RPL41, BCAT2, ENTREP3, GTF2A2, EDEM3, C2CD5, DDX60L, ZNF227, FRYL, RPGR, PROSER1, METTL23, ZNF558, MAN2C1, MFSD11, RNF8, TTLL7, TM2D2, IL32, CDK20, BBS2, NIPBL, MS4A6A, PNMA3, ACP6, LRRC27, VSIG4, PSMD11, WIPI2, UHRF2, SNX17, ATP2A2, SLC4A3, STARD13, CRLS1, RBM41, ACTR3, TMEM94, ANO10, RPS23, RBM19, PALS1, FAM162A, MCPH1, MAGI1, LINS1, ZGRF1, ACTR1B, CARNMT1, TSC2, SPAG6, TMTC4, PPP1R12A, SMIM29, CPT1B, DHX15, NBPF1, DUSP18, NRXN3, NAP1L4, PCBP4, GK5, C21orf58, WDSUB1, KIAA1191, CCNYL1, TRIM45, MYO18A, FBXO21, IKZF1, MYEF2, ZNF711, ZFAND5, EARS2, ACTL6B, GARNL3, ALAS1, PAIP1, EPHA5, ZC2HC1C, SRCIN1, CRTC1, ZNF322, SPATA13, RAB7A, AGBL3, RIMS1, SERPINA1, SCAMP1, SEMA6C, ARL14EP, STXBP1, FOXRED2, VRK2, SNX16, DUS4L, ZBTB35, NIPAL2, INO80C, ZKSCAN1, SPOPL, NSD1, MAP2K5, TTC12, VPS13C, ZNF771, DCAF8, TMEM14C, DCDC1, DNAJC12, HYAL3, AKAP9, LDHD, PTPMT1, PEX5, SYNE1, MBNL2, PCGF1, ZNF316, ATP2C1, ANKRD13A, ZFP92, ZNF658, SNRPN, MTHFSD, HNRNPA3, PAK1, ARMC9, SAMD9L, HDDC3, MRPS21, MED1, MCM7, PRKACB, SULF2, CIMIP2B, PLAAT3, RIMBP2, THYN1, TSLIG2, OTUD5, DET1, FIGNL1, CNR1, BANF1, TNRC6B, GCLC, FBXO25, ASTN2, PLCB2, ARSA, SFPQ, AARS2, AMER3, RASSF4, TMEM41B, NRCAM, IP6K1, ATL2, MYCBP2, ATP5PB, MOSMO, GOLGA4, VDAC3, NOXA1, QSOX2, BCKDHB, CAMSAP1, FOXP4, DRC10, VAMP4, PSMD5, ZNF638, INPP5E, FOS, MFN1, MKNK2, TUG1, TPST1, DNAJC4, ARHGAP36, TMTC3, MAP2, ZNF76, AP1G2, UPRT, SDCBP2, ESRRG, FAM149B1, CEP135, UQCRH, HMGN3, VIPAS39, COMMD5, DHX40, BLOC1S6, CDC27, DCTN1, RNF10, MSI1, LONP2, HINT2, UNC119, SLC45A4, UBA2, ABLIM1, ZNF229, RIMKLB, COL7A1, PBXIP1, TASP1, ALG3, ARHGAP44, KCNH8, ATOSB, BCL2L11, MAP7D1, NFKBIB, WIZ, EIF4G2, MAP3K7, KLHL2, MCCC1, RNF2, PLAGL1, TSLIG1, SLX9, OPRL1, MITD1, SNX19, FAM228B, TJP1, ZNF30, SRSF2, TSGA10, TCF7L2, SMARCE1, EPB41L1, RBPJ, JMY, CCDC150, SYNE3, ATRNL1, SLC36A4, KIF13A, GPR180, TMEM181, MVK, CACUL1, LDB1, CMC2, INTS14, RABL2B, PRDM2, TCF3, ZCCHC7, MED6, NT5C3B, SNAP25, NR2C1, DYNLL1, MGAT1, DBNL, DMAC2, DNAJC10, ZNF619, EPB41L3, MACROH2A1, MPDZ, MAN2B1, SOCS2, RPL10, UTRN, RTBDN, SSBP2, BORCS5, ANKRD36, RBM39, FAT2, CDC7, CSNK1D, MICALL2, GMCL1, METTL24, SCN3B, ZNF37A, ADGRL2, GPHN, CDH18, USP8, ZNF33B, SLX4, OXLD1, S100A13, LIMCH1, SPIDR, MMUT, NDUFB9, HBS1L, AGAP2, ATRX, SLTM, FNBP1L, SOCS4, MEPCE, MTCH2, ANKH, RPRD2, ZBTB2, TPD52, FPGS, EIF2AK4, PRR14L, ANXA5, PCSK4, CYB561D2, TMEM254, TULP3, EIF4E3, ITPR3, SMIM1, ATXN2L, RNF38, DLST, USP40, FNIP2, R3HCC1, NOM1, RGL3, MAPK8IP3, GOLGB1, RPS15A, TMCO1, TUFT1, CAMK2B, ZNF559, PIMREG, CLK4, NAPEPLD, BRIP1, ECT2, THTPA, ARMC8, R3HDM2, UGGT2, CASP8AP2, TMEM161B, ANKAR, RUFY3, SLC17A5, PMF1, NPRL3, ARMCX4, ATP8B2, ZNF418, BMP1, GCAT, RWDD4, ZNF354B, SGCE, YIF1B, KAZALD1, POLL, ATAD1, MNAT1, PRPF38A, STAU2, OAS2, BTBD8, INTS10, IQCC, EMC7, IP6K2, MED8, SLC35B3, CASD1, HSPBP1, FBXO15, NISCH, PCCA, YY1AP1, SUPT20H, NUP50, NET1, RPRD1A, NAPA, MSANTD2, ACAP1, SAR1B, THAP7, PJA1, BRSK2, FOXO4, ZNG1E, DAG1, PTPRJ, SEC23IP, ERI2, GIGYF1, STOX1, SETD9, UBC, FASTKD1, EXOG, U2AF1, ARPC2, XPA, BRPF3, JKAMP, CSNK1E, TRDMT1, DOCK10, SRSF8, HIPK3, HHAT, PPM1B, PRR14, TBC1D12, ACTL6A, SRA1, ABCA7, PKIB, CEP57L1, SETMAR, IFT20, FNBP1, TTC13, CIZ1, ZNF747, CDC16, DNAH14, GRIK2, TAGLN3, MBD6, HNRNPDL, METTL2A, FOXRED1, MTSS1, HECTD2, AMDHD2, MACF1, GRIPAP1, FAM47E, ADAM22, EML2, HNRNPLL, MYL6, LRRFIP2, ZSWIM7, PICALM, SLC39A9, CETN3, UBE2D3, ATE1, CCDC74B, SLC30A7, PIGN, ZNF326, CANX, ABL2, WIPF1, UVSSA, CFAP410, FAF2, HDAC8, TFG, POLR1C, UBE2K, SIGLEC10, PPP2R5A, CDK8, ZNF831, GLYR1, PET100, ZNF717, RELL2, ROPN1L, GGNBP2, NBEAL2, PHC3, HSD11B1L, COASY, SMURF2, MED13L, PRPF39, SETDB2, STRIP2, NKTR, GLG1, GEMIN8, PDE4DIP, ZNF706, BDNF, CUX1, GSK3B, FMN1, DCAF11, MRPL30, TULP4, PLEKHA2, TTC14, ZDHHC20, RAPGEF5, ACSL4, ZBTB44, COBLL1, ZBTB7B, KHSRP, METTL2B, SRSF6, TTC9C, ACTR5, LIN7B, HCFC1R1, DZIP1, NCDN, MRPL52, MXD3, PHKB, PAQR6, HNRNPAB, ZNF154, CUL1, CHD5, PABPC1L, CCPG1, FAM3A, LRRC34, TBC1D24, DIS3L2, SKA2, LSM14B, TSHZ2, ZIM2, ACBD5, GINM1, PRUNE2, POLM, SRSF1, ALG9, PIGG, MYLK, PPFIA1, SAC3D1, PANK2, CDC123, ASXL1, SYPL1, OGDH, B4GALT6, RUBCNL, PABIR3, EIF3E, EFNA3, SLC22A17, AUP1, XIAP, ATG2A, SPATA6, GUSB, WSB1, ZNF346, SPIN2B, TMEM259, AKR1A1, TOMM40, TBC1D13, DIP2A, HTT, TNIK, ODF2, IGSF1, TRPC1, JTB, MKRN1, ZNF280D, NOMO2, RNF146, MMAB, CALU, DIP2C, CCS, TP53I3, TSTD1, C2orf81, LTAP1, FBXW11, SLC35H1, CCDC117, PI4K2B, MYO15A, MPP3, PRPSAP2, ERCC4, ZNF438, ATP5IF1, ALKBH5, ATP5PF, DCLK2, DOCK11, SSB, TIRAP, ZC3H10, BIN1, ACBD4, RNF212, AFAP1, MRPL35, HOOK3, PPCS, DNAJB14, CSTF3, ZNF248, ACTG1, TMEM230, ULK4, PTGS1, RHBDD1, GORASP1, PICK1, ARK2N, YIPF2, SEPSECS, SH3TC1, BARD1, PHF20L1, RSPH3, ZDHHC14, ADAT2, MTA1, ANK2, GSTM3, SFSWAP, CHD4, PHF21A, ARHGEF12, FIP1L1, C8orf33, PRSS23, GLB1L, SAMD4B, ADPGK, APBA1, RTF1, TCEAL7, ANKHD1-EIF4EBP3, TMEM214, SLC25A37, PRPF38B, SOBP, PARP9, HELLS, MTERF2, SNX3, DNMBP, SARAF, ADGRV1, TYW5, EEF1B2, DALRD3, LUC7L, ABHD11, TRHR, PARP6, TEX9, CYREN, ALMS1, INPP5J, MANSC1, CAMLG, ATP11A, UCK1, SNCAIP, ANKRD17, ARMCX6, NEIL2, NOSIP, ASS1, TARBP1, STIM1, CMTM4, THUMPD3, CDK17, BAZ2B, TRPM3, C14orf132, VWA3A, RSPRY1, UBXN2A, ARPP21, APPL2, BCL11A, FBRS, DLK1, AEBP2, IFT27, C19orf12, GRINA, NAT9, SLC25A3, ZNF669, BRCA1, CIART, CEP131, DFFA, NDUFAF5, HRAS, DDX46, BABAM1, G6PC3, JAG2, SYNM, CRYBA2, MCCC2, KLHL8, NCMAP, SEC23B, ATOX1, UBB, MARK3, MRFAP1, FOCAD, CD4, HSD3B7, NIPSNAP3B, PPP1CC, INTS8, TRRAP, ZFYVE26, SMC2, STK17A, GRIA2, ALS2CL, CAPRIN2, STK36, BRD3OS, PLAAT1, PFDN1, RRAGD, OXSM, MED24, ST7L, TEPSIN, ZDBF2, CFAP44, NIPA2, ELOC, SLC67A2, CREBZF, ARHGAP33, KLHL3, UBR2, ZMAT1, MTNAP1, TTC23, MED23, POM121, CASK, CEP350, TBC1D5, SETD6, PRRG2, QSOX1, TRMT10A, WNK1, UBQLN1, ATP6V0E1, DNM1, MED15, OXSR1, DUSP1, FANCL, SF3B3, SLC9A8, ZNF396, WTAP, BEND7, TMEM267, SLC46A3, COQ3, SPIRE1, PKD2, TMEM178B, SERBP1, ERCC6L2, KRABD1, ATP6V1A, PIGA, AGBL5, CNTRL, CELF4, LSS, ALDH3B1, ZBED11, SF3B1, DMTF1, ST3GAL1, DNAH6, IGSF9B, PELI1, TUSC3, TMEM91, RABGEF1, RBX1, RPH3AL, PER3, MBOAT2, HUS1, KLRD1, TOR1AIP1, TRIM13, NDUFAF7, NBEAL1, HEXD, APH1A, SEMA3F, PRL, CSNK1A1, OXNAD1, PCID2, GUCY1B1, AK2, UCHL3, SLC41A3, SF1, RCOR3, MVD, RPL11, HLA-A, PPFIA4, THUMPD1, ATP8A2, APEX1, LCAT, MAN1A2, ARIH2, UBXN7, CCDC82, METTL5, NRSN2, ATP5MJ, NAIF1, SCG5, MUL1, DISP2, NF1, CNOT2, CBLB, LRP8, RERE, PTGES3L-AARSD1, IL17RA, ACOX3, CARF, ZNF704, B9D1, SERHL2, TAMM41, IQSEC1, CCDC125, FNBP4, CRB3, FBXO7, GAB3, RIDA, TBC1D32, TSN, PALB2, CELSR2, ZNF521, CDV3, PDPR, TMEM196, RBL2, SLC9A7, INTS1, KAT6B, SUN1, BPTF, ZNF550, SPINT2, NUCKS1, UNK, ERC1, STAT1, PCNP, TGFBR1, SMARCC2, RMI1, TIA1, DEF8, CES4A, ZNF548, RALGAPB, ENTREP1, CROCC, IQUB, RECQL, WDR47, NDUFS1, TUT4, EXOC1, SLC6A6, TMX2, BRWD1, GFPT1, PTCD1, RAB2A, RUNX1T1, FAM111A, PIK3IP1, TSNAXIP1, MIPOL1, TMEM234, SPG21, DRC4, PHTF2, C17orf58, CCDC78, ORAI2, CCDC107, ARB2A, NLRP1, SKIL, SLC25A23, GNB5, GCH1, MRPL48, ATOSA, TRA2A, METTL26, MEF2D, RFC5, EXOSC2, TNFSF12, SSR1, SRGAP2, GAS2, ZNF19, IGSF22, CCT6A, DGCR2, RAB4A, TCP11L1, GGCX, MEN1, ANKRD12, ZNF212, POLR2K, MAP7, D2HGDH, C18orf32, PIGL, CD34, ZNF211, COPS7B, LUC7L3, ADHFE1, RIPOR2, LMCD1, CTTN, ATP5F1D, RASSF7, MTREX, BCLAF3, R3HCC1L, ZSCAN26, ARMC2, BTBD3, TCEAL4, KHDC4, TLCD3A, LRRC14, CAPN10, GBP4, WASHC5, DMAP1, PTBP1, RPS25, ZNF573, THRB, TTC31, COMMD7, GSKIP, NDFIP1, REC8, IQCK, NMRK1, UQCC1, SLC66A1, PXYLP1, NEK1, NCOR2, ABCC5, ZNF563, INTS2, MAEA, PPP4R1, ROBO1, PRKCSH, CTNNB1, SPOP, RAB24, PGBD1, LEKR1, ATG16L1, TCEA2, ABI1, NGRN, ORC2, MAPKAPK3, PAPSS2, ZAP70, EIF4G3, ASPH, GPATCH2L, CCDC136, ZBTB20, RBBP8, PMS1, QKI, L3MBTL1, GALNT16, NUMA1, ATG9A, PIN1, TMEM263, DARS2, PSMD13, BEX1, MIS12, SH3GLB2, ZBTB25, ABCC10, CCDC91, STX16, IRF3, DNAJB2, ESYT3, ULK3, TRNAU1AP, DGKZ, MCUR1, COP1, EIF1AD, SLAMF7, PDCD2, FAM81A, PRP4K, USP20, SYNRG, ZNF397, KIFC2, SNAP91, OBSCN, TESK1, DPH5, FBXO4, NQO2, ARFGAP1, SLC33A1, PRRT2, CALD1, REEP1, CEP192, IFTAP, NFASC, PTTG1, TTN, THEMIS2, ZWINT, KCNJ3, ENGASE, PNPLA8, VEZT, CANT1, RAP2C, PSRC1, RIN1, CHD7, TRIP12, TNRC6C, EIF4G1, ZNF557, ADARB1, SMCO4, AHNAK, DEK, AKAP10, WDR17, KCNT2, LAPTM4B, LRCH4, CCNL1, ZNF501, ANKRD11, SORBS3, ARCN1, APOL3, DNAAF2, ATXN7L2, ERMARD, PGGT1B, LMAN2, VMP1, SORBS2, ACP1, ZSCAN5A, SPACA9, PSMG1, OSTM1, MAP3K4, MAP2K7, MAPDA, RBM18, VCF2, CFAP69, RHPN1, ITSN2, ZDHHC16, MTX3, ANKMY1, MTMR6, DROSHA, SEC16A, DLG1, REEP2, FBXL8, ENG, TRAF3IP3, CWF19L1, PLCB4, RPL22L1, MAPK8, AGPAT4, FHIP2B, TET2, FBXW7, PABIR2, TEX26, UXS1, MATN2, EXOC5, AKNAD1, TBCEL, NCAM1, CCNT2, CLHC1, CLTA, RCAN3, FYRD1, PTCD2, MCIDAS, CLDND1, MAP3K5, FBXL4, NUDT5, ACACB, TMEM218, RANBP6, RANGRF, ZNF32, LMF2, DYNC2H1, GPER1, TMEM87B, KCNMB3, INCENP, CCAR1, APOO, MORC4, SLC35D4, METTL17, ZBED5, PGGHG, KLHDC2, LYPLA1, PHF14, CHCHD7, ZBTB18, OTUD3, DPCD, RC3H1, MIER2, SRSF11, SRRM1, SUMF2, RABL2A, KATNBL1, RANBP9, SELENOP, FLAD1, MINDY1, NEURL2, PCNT, TRAPPC2, CACNA1D, ENOX2, CDK5RAP1, CYP4X1, SH2B1, FARP1, MACC1, RSRC2, SNRNP27, INTU, PPP1R3F, ZSCAN20, SLC35G2, EFTUD2, ZFAND1, NDUFA10, FAM89B, CPNE1, UQCRB, PDK1, ARPC4, FGGY, UBE2G1, STN1, SLC25A1, OAS1, ELAPOR1, UAP1L1, TPP2, UBA1, EIF3K, MPRIP, ZMYND10, UBA7, ACOT11, MPZL1, RETSAT, GPR108, LRRN3, PRKD2, CDAN1, BCL2L1, CD207, RDH14, P2RY14, ATXN10, ZNF713, VAMP1, FAM161A, ZC3H11A, ZBTB21, TRAF4, HNRNPU, TNFAIP2, NUFIP2, LYNX1, RHNO1, RBM12B, ZNF302, PITPNA, ZNF471, NUDT3, BPNT1, DNHD1, GOLGA8M, MDM4, RNPC3, TOP2B, DIMT1, ASH1L, EIF3H, LUC7L2, SF3B4, AXDND1, SQSTM1, FGF1, REX1BD, TMEM39A, FCSK, RPL28, SMUG1, POLR2G, FAHD2A, LARGE2, MREG, GIMAP6, WRAP73, RNPS1, TBC1D31, TASOR, MAPKAP1, PACRGL, TIMMDC1, STEAP2, DDIT3, TCEA1, HP1BP3, PAFAH1B2, ATRIP, NBR1, SUN2, SCRN2, SIRT3, NFE2L3, PLEKHM1, DCAF7, POU6F1, PSME2, TLCD5, MTDH, NRP2, NDUFS5, STAU1, METTL6, BTAF1, KPNA6, NFATC4, RTL8A, FAM13B, NEIL1, ADNP, ZNF841, BCKDK, CD44, THNSL2, INPP4A, RAB26, INSC, MICU3, DGCR6, ZNF714, NR4A1, NAA60, SH3BGRL2, CDK5RAP3, N4BP2L2, ARHGEF16, ZFR, DHRS12, IPO13, AMBRA1, CELF1, IST1, AVL9, GLRX2, CDCA8, PAM, ATM, CC2D1B, RETREG2, LPAR6, RAB3C, CLK1, C11orf65, STX12, FAM156B, CNOT8, PEX1, NDRG4, FNDC3A, DELE1, RND3, XKR9, BTN3A1, TCTN1, SCO2, DLGAP3, DNAJA1, SOD2, SALL2, CCDC90B, NIN, ZDHHC4, PSPC1, ZSWIM8, SEC16B, PIP4K2C, PSME1, DMTN, DHDDS, YTHDF3, ZFYVE19, GLMP, UBOX5, AAGAB, EPB41, REPIN1, FAM169A, EEF1AKMT2, JRK, ATP2B2, IFFO1, ATP11B, SH3YL1, OGFOD2, SETD4, CLN8, MIS18A, MRPS12, SLC41A2, EFCAB13, GTF2H2C, MIDN, NSUN5, EFHC1, ESR1, LAIR1, SPIN1, INVS, FAM135A, TSPAN3, TM9SF4, NECAB3, TRO, SCCPDH, TNFRSF11A, C11orf98, TMEM175, LARP1B, DGLUCY, BTN2A2, USP9X, ENOSF1, MAT2A, DNASE1, RNPEPL1, ACTR10, KIAA2012, SFMBT2, BLTP1, PTPN21, PDPK1, CHGA, IFT81, SUDS3, CATSPERE, VPS8, PIGO, SH3BP5, NAGLU, PPP2R2B, NAP1L1, FAM120B, MEAF6, NOP16, MADD, BCL2L13, EPHA10, ZNF226, FMNL1, PHLDB1, TMEM205, AMER2, CLASRP, PLPPR4, PPP4C, ELMOD1, RBM45, LYSMD4, RBMS2, MUTYH, PRPF40B, TLR5, EEF1G, ZNF285, POMGNT1, C2orf92, RNF32, KDM6A, SLC2A11, CYBC1, ZMYM2, SOAT1, MAP3K12, TENM2, AKIP1, CNTROB, MFF, TGOLN2, CRYBG3, BICD1, MORF4L2, TTI2, MTCL3, SLC25A13, LMTK1, MAP3K6, ZNF91, DIP2B, SDCCAG8, DNAJB12, UBL5, MAST4, GSTA4, KLF7, CHMP3, BUB1B, ZSCAN12
Column: 13046_2022_2245_MOESM1_ESM.xlsx-Table_S9-Unnamed_2

Paper: PMC8762886
